Gene lists read by software from the paper's tables and supplementary files (Rummagene). Names were converted to human gene symbols, whatever the organism studied; row order is not kept.

Genes (1626): ALDH1A2, RNF216, DHFR2, ESRRB, LYVE1, FOXO3, THBS1, MAP3K5, PAX6, TOMM40, PIK3CA, GSTT1, IL1A, CELSR1, MMP28, F2RL3, MARCO, CDK6, HAMP, HS6ST1, GRM2, NAALAD2, HBZ, DCK, CRABP1, PHGDH, RNMT, BAD, KDM1A, CARD10, CYP7A1, SMAD3, FGF23, AVEN, WNT3A, PCBP2, EZR, GHR, ACP6, BAX, CALCA, BRAF, IFI27, MDM2, NOG, CAPN1, PRMT2, UCP2, AMH, DRD2, F7, KCNH2, SLC36A3, PRODH, CSN2, APOA1, BIRC2, SPHK1, DYNLRB1, MT-ND4, NFKB1, MT-CYB, PECAM1, SDHB, SHROOM3, PDIA3, MTOR, PLAGL2, F10, UGT1A4, FUT2, ABCG4, CLU, PGR, GSR, MAP3K1, MLH1, CD19, TSC2, RASSF1, CACNA1H, ERCC6, AHCYL1, SHMT1, ACP5, FOXP2, BMI1, GCLM, XRCC3, RPN2, VAV1, DES, BLOC1S6, ABCG2, TUBA4B, SEC14L2, ZIC2, MST1R, PLD1, CNTNAP2, CASP9, SLCO1B3, HOXB7, HES1, TNFRSF12A, SDC1, IKBKE, TP73, MR1, FSIP1, ELF3, CREB1, SLC16A1, TMEM150C, SLC9A1, MAPK14, ALKBH5, PLA2G2A, CPT1A, ABCG5, BHMT2, CYP2B6, WNT7A, ZIC1, NEUROD6, PAX1, DNASE1, EIF2S1, TH, MAPK9, NPRL3, SLC5A5, NPC1, XBP1, PLAT, SLC22A2, APOE, CD320, CYP17A1, FABP12, MT-ND3, SYNGAP1, EFNA1, VEGFA, JUNB, ETS1, CCK, WIF1, ERBB2, HPRT1, SMUG1, FLT1, WWTR1, CCDC69, SP7, UCP3, TNNC1, MAP3K14, TUBB, GABBR1, HIF3A, HBA1, SEC24B, ODC1, PRKN, DCTN4, SPTBN1, AATF, HIF1A, CXCL1, GDF9, ASCL1, GGT1, IMPDH2, GREM1, TXNRD1, BCL2L2, MT-ND4L, CDH1, PTGS2, PVALB, MMP1, CPM, NR1H4, LIMK1, DCT, KIF7, SLC13A2, MPV17, TAS2R39, ENO2, EIF2AK1, AMPD1, CCL5, TAGLN2, ADAMTS1, FLT4, PRKAA2, TMEM185A, MTHFD2L, IGFBP5, STOM, SLC2A1, NR1H3, KIT, ABCC3, ADRB2, MUC5AC, CFL1, ADPRH, NNMT, HTRA3, PTPN1, ADRB3, ALAD, SLC25A37, RASIP1, CUBN, PAX9, DHRS11, CD34, PTK7, NBN, CHUK, ABCA1, IL5, SLC1A3, UROC1, PIK3R1, CD4, FOLR1, GNRH1, LRP2, LDLRAP1, GRM1, ITPA, GMDS, VSTM5, SRI, MSN, NPTX2, LIPC, ASS1, KIF21A, ABCD1, EGFR, LLGL1, IZUMO1R, LPIN1, MAPK10, PSEN2, RGS10, FGF2, CDKN1C, RPS23, EPB41, NR1I2, ALOX15B, POR, SACM1L, H1-1, HSPD1, CDH13, SRC, SLC11A1, CDH11, EIF4EBP2, MT-ATP6, LDB1, NOVA2, GPLD1, GSX1, DCDC2C, HHIPL1, PDGFRB, ADH1C, GET1, EDNRA, MBD1, SDHA, PHOX2A, EIF4E, HBG1, MSH2, ADA, CDC25C, CASP10, TNNI3, FDXR, MORN1, CAT, LCP2, GSC, TM7SF2, GLO1, MAP2K6, MBP, MET, IFNG, MRRF, TPO, DVL3, TXN, GSN, NPPA, NR1I3, TKT, CCN2, KDR, MTX1, MAPK8, ABCC5, RPS15, FPGS, CECR2, SARDH, IGF1, ASIC2, MGME1, RIPK3, LOC102724197, PHF2, FTO, CYP19A1, CD40, RPS6KA3, MSX2, CDC25B, XPC, RPL34, IP6K2, TTF2, CYP11B1, UGDH, SMAD1, ALOX5, SIX5, CPOX, MITF, CRP, EDN1, CYP2D6, STAR, WNT7B, MAPT, BDNF, FOLR2, CYBB, RAN, BGLAP, TFR2, PEMT, RPS6KA1, ADD2, IL13, NAT2, SNCA, SYK, AR, SOX3, MMP14, TERT, HGF, TFAP2C, SLC31A1, NUCKS1, MRPL46, HRG, CGGBP1, EPB42, DLC1, CASP1, PPARA, APC, SPTB, UGCG, ALDH9A1, MBD2, SMN2, FOLR3, HNMT, CDKN3, HDAC3, CYP51A1, STK11, MAP2K1, PPBP, PPIG, IL3, EEF2, CSNK2B, TFRC, ERFE, EGLN1, AKT1, OSGEP, DRD4, CGB5, HSPG2, NRXN3, CFLAR, PREP, SLC6A4, PAX7, TFAP2B, PTGS1, FAS, PTH, HDAC9, SELP, FGF5, LMNB1, JUP, PRKG1, GLI3, SLC19A1, COG2, ADIPOQ, PSPH, SRD5A1, BMP2, CGA, TRIM26, PCNA, COL1A1, PON1, SOX9, SLC12A4, CXCL9, SLC7A8, CASP14, IL6, EIF6, FLT3, ADCYAP1R1, DIO2, CD36, EPHX2, PCDHB14, NAP1L2, HSPA5, SERPINE1, LPAR3, AMN, GRIN1, MT-ND2, EXO1, TUBA4A, BID, MECP2, LSS, SLC2A3, IKZF1, LRRK2, UGT1A9, HSPB1, NME2, RPS21, COX10, PTPN11, ITIH4, CASP2, HP, ARTN, ACP2, SOAT1, DACT1, NCF1, APAF1, HRH2, MSMO1, LBR, SREBF1, DNMT3B, SLC4A1, ATF6, CYLC1, DHODH, DDIT3, CAVIN3, UBE2D2, ELN, ANKRD6, NUDT7, IL7, BAK1, LIPE, SLCO2B1, IL12B, MYB, IL2RG, APOA5, RASA2, MOGAT3, CFH, A4GALT, SMAD4, IL2RB, GPAM, TRMU, AOX1, PLIN1, MMP13, CTH, FTH1, AGTR2, TSPAN7, TIMP3, MAN1B1, EHMT1, UGT1A3, KIF23, NR3C1, HSP90AA1, ACP3, CHRNA7, ESR2, EPHX1, MAT1A, AGTRAP, EPHA1, PDPN, CYP3A4, ARID5B, ACP1, UMOD, FHL1, TPMT, RUNX2, VCAM1, CES1, FLVCR1, TNFRSF10B, PRKCD, KRAS, MT2A, ADCY10, TULP3, MIB1, TMPRSS4, CFTR, ZNF385B, PAK1, XPO5, CERS6, KRIT1, BIRC3, SNAI2, BCS1L, INTS2, RDX, ICAM1, NEU1, TGFB3, DHFR, ASL, DHCR24, CCL11, OAT, PLCB4, CDK4, STEAP3, BLZF1, ABCC4, IL4, PML, TIMP2, APPL1, EPX, GUSB, MTHFD2, HS2ST1, MMADHC, PROS1, AHSP, SLC2A4, ABO, GLI2, ELAVL1, PUS1, F3, CCND3, RAD9B, SURF1, TFPI2, ADM, ADGRE3, IL10, SMIM35, ADAMTS4, ELANE, PTGER2, FBP1, TARDBP, CYP1A1, PODXL, IFNA2, CYP2R1, CCND2, CLYBL, ZAP70, PLEKHO2, CYCS, HFE, C1orf167, PSMD9, AMACR, ITPK1, GRIN2B, SCN2A, PARP1, COQ2, ALOX12, IGF2, TFF1, FCGR1A, AKR1B1, DIABLO, BBC3, POLG, SAT1, SFRP1, SHANK2, SELE, MAPK3, NCOR2, COMT, XRCC1, MMP7, PRSS38, LYN, MLLT3, BCL2L1, GABBR2, LRPAP1, TF, SLPI, MMP9, ATP12A, CPA1, MGMT, SMIM3, F5, ABCC1, TRPM7, NFKB2, UNG, EZH2, SIX3, MT-ATP8, NR1H2, PDK2, ZNF410, TAT, CPT2, ESRRG, PIM1, CSF3, UBE3C, CTNNB1, MYH9, BCL2L15, PRKACA, GCH1, KEAP1, DICER1, NKX2-8, NAMPT, HTN3, NRXN1, CYP1B1, TK2, G6PD, FASN, NCF2, NFKBIA, CREBBP, COIL, CDKN2A, PRG2, CRY1, ATF3, CP, BRCA1, SSBP1, EXOSC10, MC1R, RAC1, DRD3, PAQR7, ANXA7, CEL, ADH5, CYGB, CHAT, TOR3A, GCLC, COPS5, FKBP1A, PRKAA1, TRDMT1, PAOX, ID2, ATXN7, NMNAT2, DVL1, BACE1, SMARCA4, ACO1, ANGPT1, JAK2, SLC12A9, FN1, IVL, DDAH1, LDLR, FDFT1, GFAP, ALPP, TNF, NCF4, MAD1L1, DLGAP3, GRIA2, SRF, FTCD, IGF1R, LOC102723407, CGB7, MARCKS, GRP, XDH, MTAP, PACSIN2, SNAP47, CST3, MOGAT1, ATP8B1, RPS27A, TGFB1, CYFIP1, BHMT, ATIC, FXR1, FXR2, KDM8, ATF1, CYP26A1, JUN, KNG1, GJA1, ERVW-1, AQP1, GM2A, PCMT1, EDAR, HMGA1, BNIP3, ARSH, CHRNA9, TMPPE, EHMT2, FOXP3, HRH4, MFN2, HSPA4, EGR1, FABP4, GASK1A, SERPINB1, PIEZO1, TNFSF12, SOX6, NRXN2, FOSB, DEUP1, UBE2S, DGUOK, UGT1A10, SHANK1, HS3ST3B1, CITED2, STARD4, MSLN, GLUD1, B2M, CHEK2, CA1, ATF4, ALDH1L2, DYNC2LI1, SIRT3, DAXX, FOS, PERM1, CLEC4A, HDC, PIN1, SEPTIN9, PLD2, MYBBP1A, CCR5, MTHFR, TRIM36, UBE2N, TBXT, FZD9, EIF4EBP1, PLIN2, CTRL, HEPHL1, CDK1, BCL2L11, PAX5, SLC39A14, PRTN3, PRICKLE2, C1QTNF3, ARC, TGFA, F2R, EEF1A1, SETD2, GLDC, RRM2B, AGAP2, OTC, CTSB, LEP, ENPP6, CCL20, XAF1, SHC1, CCNA2, HBQ1, DUSP19, PTK2B, INHA, EPOR, ITGA2, MYL12B, MB, SELENOH, PTPN5, TRPV3, CAMK2G, COX5A, POLG2, ALOX15, ACAN, ABCB1, CYP11A1, CASP3, SPTA1, LTF, KCNN4, THBD, IL11, DPYD, PDK1, RPS6KA5, BIRC5, CYP27B1, SCG5, CXCL8, CRISPLD1, RAF1, INSR, MAPK1, TJP1, SNCG, MAP3K4, RRM1, UGT2B7, QDPR, CASS4, RHD, CYP27A1, CASP6, MVK, ARHGAP35, CASP8, GGTLC3, SHMT2, MAP2K4, GAL, TDRD3, MGLL, AHR, HLCS, H2AX, IRS2, CCN1, RNF2, PHKA2, HSD17B4, CDH2, NCAM1, CDKN2C, RGS4, ISL1, IGFBP2, NLGN2, IDH2, CYP2C19, PAK4, ENG, PLA2G4A, TMPRSS13, FZD6, SUFU, SLC36A1, CCL7, WNT11, FADS2, WNT2B, WRN, TNFRSF11B, HBS1L, BCO1, UMPS, BRF2, FKBP8, CD47, IL18, APOA4, MAT2B, WNT4, HECTD4, SLC5A1, HMGB1, TLR4, MCL1, PDX1, VWF, ELK1, HRH1, UBE3A, ACAD9, SCT, PNP, ALB, CRHR1, C5, PDF, KIAA2013, F8, SQLE, MT-CO2, CAP1, MAP3K7, RAD51, ZIC5, AGK, MLST8, SRP14, AHCY, MT-ND1, PRDX1, PDGFRA, AKR7A2, ADD1, FECH, POLB, SPP1, PRKCQ, GADD45A, IL6R, BMP6, MMP2, IRF3, DHPS, GSTA3, CSNK2A2, UROD, DNAH8, SULT2A1, IFNA1, MBD4, VASP, IMMT, LRP6, SOCS3, B4GALT6, IL17RA, TRAF3, CYFIP2, ZNF354A, AIP, TWNK, XRCC2, NECTIN2, USF1, ABCB4, FUT4, CRY2, TMPRSS6, GAS1, SERPINC1, ITGA5, MSMB, PTEN, GRHL2, STAT6, E2F1, SERPINA3, SDHAF1, ELP1, GSK3B, CTTNBP2, SULT1A1, AGTR1, RHAG, HS3ST6, NPC1L1, APOH, BRAP, TYMP, HLA-DQA1, SCUBE2, NEIL1, SULT1E1, DUT, CWC15, YY1, TFEB, ATP2A3, WNT9A, RELA, PKLR, ZIC3, RBP4, CTCFL, MMUT, IDO1, PNLIP, BARX1, HBA2, VDR, SLC46A1, HBE1, PPAT, PCSK9, H3-7, CDAN1, CD151, DNMT1, ICMT, VANGL2, SLC30A1, NLGN4X, GNAS, RXRA, ALPL, MARS1, MESP2, HBG2, MPO, SULT1A3, PRDM2, KRT18, DNMT3L, UGT2B4, ATP4A, OPA3, JAK3, OSBP, SLC36A4, COQ3, GYPB, DCXR, ITGB2, ENPP3, SLC5A6, LCT, JAK1, UGT8, RPS3A, SYTL3, XIAP, LEPR, WNT5A, SLC22A8, TGS1, MYO15A, ERCC1, GAST, GABPA, PDP1, OXA1L, SCP2, MMP12, ENTPD1, RPS3, REN, ACE, MARCKSL1, SLC22A6, TGFB2, ALDH7A1, ENOSF1, PRMT1, VIM, FGFR1, NFE2L2, SCARB1, GYPA, TFAM, SGCB, CSN1S1, SMN1, PRL, KMT2A, ITGB3, RPSA, TCF7L2, PPARG, ACHE, PTPN3, IL10RA, DAPK1, CXCL16, ANXA2, NTN1, CBLIF, CYBRD1, POU2F1, VEZF1, MMP8, HBP1, APRT, NOS2, IGFBP3, MYC, PTGER1, GHSR, ETV6, FIGN, STAT2, OLR1, HS3ST3A1, DLG4, CCR7, SHH, ERCC2, CCL2, CGAS, CDKN2B, KITLG, EPO, TNFSF11, FOLH1, EP300, DARS2, DDR1, UPRT, ENOX2, NGF, PTCH1, NR4A2, MT-ND5, TGM1, SYNE1, IL2, ADAMTS5, CXCL6, ZNF521, HBD, HSPA8, PRKCA, RHOB, FHIT, NPC2, CDK2, PITX2, ALDH2, PGLYRP1, MTHFS, SLC39A4, DVL2, MT-ND6, CSNK2A1, TRAF6, DCC, MS4A2, HSPA1L, PPARGC1A, CCND1, HS3ST4, GSTP1, MTRFR, ACACA, HNRNPK, L1CAM, HLA-DQB1, HS3ST5, CSF2, CUL3, CETP, TNFRSF11A, CXCL5, CTSD, PGD, ANXA5, IAPP, TOP6BL, PSMD6, AHSG, PRICKLE1, CD40LG, CHML, EFS, CNTF, NME1, RNASE1, CD59, MSX1, RFC1, ATRX, NOS1, STS, MTHFD1, TSPO, TCN2, TCN1, MTHFD1L, TAS2R38, DMTN, ALX3, BRCA2, CDKN1A, RARA, RPS13, ANXA6, AFG3L2, CXCL10, MTR, HLA-G, GHRL, CCNB1, ANK2, ALDH1L1, ABCB6, SORD, PCBP1, TOP2A, GRM5, ITGAM, KLK2, STAT3, CKMT2, ABCG1, CDH5, AMT, SREBF2, PDXP, GABRB1, BMPR2, APBB1, ACAT1, HMGCL, NLGN1, NLGN3, SCN9A, SLC19A2, PSEN1, SHBG, MTRR, PTPA, CACNA1A, KIR2DS4, DHRS4, U2AF1, MMP3, AIFM1, PARD3, MT-CO3, IRAK4, CD7, CYP1A2, ID1, OGG1, SOAT2, TNFRSF1A, TLR2, CELSR3, FTL, HIC1, CD44, DMGDH, VANGL1, CLCN6, HRAS, S100B, DACT2, GRIA1, CHM, RET, PPP1R10, CD70, DCTN2, MAGI2, ARL6IP5, SPG7, ITGB1, HS3ST2, MAG, GATA1, SLC17A5, PIK3C2A, SLC7A7, DOK1, FZD3, MAOA, SLC25A32, GAS2L3, TNFSF10, CCNA1, HMOX1, EGF, IRF6, GABRA1, FUZ, GLCE, APOD, LIF, WNT1, SCRIB, SULT2B1, GDF15, IRAK1, GAPDH, SLC11A2, GSS, MOGAT2, SLC12A2, TLR3, LIG3, MAOB, TTPA, FCER1A, TUBA1B, BCHE, ABCB11, IL1R1, SCO2, BCL11A, F2RL2, SOX18, CYP2C18, HLA-DRB1, PTP4A2, SLC6A3, BMP4, FOXN1, NRIP1, NQO2, DROSHA, ZFPM1, MRC1, SLC25A38, IKBKB, SOD2, ABCB7, NPPB, ADAM10, DNMT3A, MTTP, PDGFB, MTFMT, PTGES3, GRHL3, RBP2, PLAU, SDHD, SMAD7, CHKA, SOD1, CPS1, RUNX3, C5AR1, UGT1A8, CS, ABCC11, NQO1, UGT1A6, IQGAP3, FAAH, SCN5A, TYR, SERPINA1, CBS, UHRF1, CHRM1, HSPE1, PPP1R12A, IRF1, CASP4, CBL, CRABP2, G3BP1, PAX3, PDE3B, OR51V1, ADORA1, NAGS, GPD1, FADD, ATP7A, GPC3, F2, CDC25A, APP, IKBKG, SLC10A2, GYPC, MAT2A, CDKN1B, SKP2, STAT1, APOB, SP1, EIF2AK3, MNX1, PPP1R15A, CCL27, CYBA, RHOD, ESR1, SLC40A1, PTK2, NOTCH2, IL2RA, DTYMK, RASA1, GMPS, NAT1, NRF1, AFF2, NSMCE1, ALX4, SLC13A3, HES5, LCAT, FASLG, MSBP1, PAPPA, SLC37A1, DDAH2, ALK, SEC23B, SLCO1B1, SYP, KNL1, GRK1, SLC25A4, TFAP2A, LCN2, LPA, MUC16, CAV1, IREB2, ANPEP, FRA10AC1, DIAPH3, TFPT, SNCAIP, VTN, SUCLG1, LPL, RHOA, ARNT, NF1, THPO, ENDOG, ALDH5A1, FGF8, FYN, FXN, NRP2, CTCF, ATM, IRS1, CYP26B1, OR52A1, RPLP0, RETN, HBB, DPEP1, CDK5, PLG, CHDH, KLF1, HTT, MAP1B, GAMT, OR51M1, TIMP1, NOS3, PM20D2, PIK3CG, H6PD, ITGB4, PDLIM1, AOC1, TTR, PCYT1A, PRKAB1, RECK, AFP, NDUFS4, KLK3, SIRT1, HMGCR, DAAM1, ARRB2, TNIP1, RARB, FTCDNL1, FUT7, CDIN1, EYA1, GGH, COQ8A, PBX1, HJV, FMR1, TYMS, UGT3A1, HEPH, SMAD2, MBNL1, FOXO1, NMT1, GPT, NOTCH1, PLCG1, MT-CO1, ELK3, GSTM1, ABCD4, SLCO6A1, KCNG1, INS, PRIMPOL, ESRRA, CSN3, RB1, ENTREP2, MME, SLC19A3, PRKCE, MAB21L1, HNRNPA2B1, CHIT1, SOD3, IL1B, PIK3CB, HAS2, HS3ST1, SLC46A2, CRISPLD2, PYGM, APTX, AKR1A1, NFE2, KRT13, SIGMAR1, H2AC18, GART, CELSR2, PLCG2, PDK4, GNMT, MMACHC, PIEZO2, LDB2, PEG3, JAG1, ADH1B, NCKAP1L, SLC39A1, IPMK, CACNA1B, PRNP, MAP2, ATF2, CASP7, TP53, PLEK, DYRK1A, ETFDH, LOX, MYT1L, RPE, ACTB, CD79A, ALX1, LEO1, OCLN, LRP1, ST20-MTHFS, NPY, FABP1, MAPK13, SKAP2, ANK1, GP5, BCL2, UGT1A1, GLS, SCN1A, APOC2, NBPF3, HOMER1, DBH, ASNS, ERBB3, MRC2, GPBAR1, ABCC2, PTS, PRDX2, RGS14, SLC46A3, SMYD2
Column: mmc4.xlsx-全部靶点-ABCG8; mmc4.xlsx-删除相同项-ABCG8

Genes (2236): MC1R, REN, ST8SIA1, EIF4EBP1, SLC9A1, NDUFB1, SDHD, U2AF1, MRPL46, SLC7A3, IKZF1, LOX, IZUMO1R, BAX, MTHFD1, LRP6, IL2RG, TRDMT1, GLS, MAP3K14, MAPK14, EIF3B, TIMP2, CBLIF, JAG1, ACTB, EHMT1, DDX3X, ADA, EIF4EBP2, TOMM40, RPS23, COX7C, APOA1, MAD1L1, HGF, PLIN5, ABCC3, CHRNA9, XPC, CD36, CYP2D6, TLR4, IARS1, RBP4, MAP2, ABCB7, ARPC2, CPT2, GRM2, NOS2, ABCC5, SULT1E1, SYNE1, GGTLC3, DIABLO, GCH1, HSP90AA1, ATP1A1, OAT, UCP3, USP10, TP53, VASP, GASK1A, PON1, PABPC4, TFAP2C, PTPN11, EFS, NOVA2, CELF5, PLG, PPIG, IGFBP3, DUSP14, SCT, APPL1, MALRD1, LPAR3, CXCL5, TLL1, NFKB2, ROCK1, PDK2, ABCG2, ZNF354A, BCS1L, NFE2, UGT1A5, CCN2, EGF, RAMP3, ABCG8, DHFR, ANPEP, RDH5, CDAN1, CDKN3, AGRP, HEPHL1, SCUBE2, TNIP1, MAPK3, ALAD, TNFRSF11B, RPS21, PRKG1, PPARGC1B, IGFBP2, CUL3, ITGB2, PTS, DMGDH, NDUFC1, ABCB4, SMN1, RELA, H4C6, CCND3, MYO15A, RGS14, LEP, ADIPOR1, PDPN, AREG, MET, BMI1, STS, OCLN, CWC15, PZP, ZIC2, XAF1, DCT, PLAU, MT-ND4L, ANXA6, GGT5, ENPP3, ACTR3, NDUFS4, PDIA3, GSS, CD40, ITGAM, FKBP8, RPL30, CHRNA7, SIX5, SDC1, FLT3, ALDH7A1, PIEZO1, MUC16, MYO6, CGGBP1, CERS6, MIF, FADD, SLC5A5, PTGES3, MLXIPL, AKT1, TUBA1B, COX8A, RBP2, RPL7, RAB32, CD34, PIK3R1, CGA, KRIT1, LMNA, COXFA4, CTSS, IL2RB, NR1I3, F2, PODXL, DHRS4, NR3C1, ABO, NEIL1, MAT1A, PRKN, UGT1A3, BCL2L11, FGF23, CAVIN3, DNAH8, NLRP3, HNF1A, PSMD6, SIRT3, PHGDH, GABBR2, TIMP1, TTR, SLC22A2, SULT1A3, RPL12, CDKN2C, IGF1R, HAS2, CCR7, P2RX7, CYBB, NOS1, SYNGAP1, CASP4, GRN, H3-7, CANX, TNF, CCNA2, RAN, BARX1, DHPS, PIEZO2, EZR, SDHC, AHSP, CYP3A4, ARTN, IL5, SMUG1, FOLR2, NAGS, SNCA, NBN, CHAT, HSPA6, AHSA1, SLC6A4, TRAF3, PPARGC1A, PRDX1, PRNP, CDK2, HSPE1, TSC2, APOE, SRP14, SKAP2, RARRES2, SLC25A3, ATXN7, APAF1, TAS2R38, MMP3, BNIP3, NDUFB7, IL7, ITPA, PEMT, F2RL3, IRS2, RNF2, BID, SCG5, SURF1, NDUFB11, SRRM1, ODC1, APOC3, MTRFR, RB1, IL1R1, H4C3, COX7A2, CNTF, ERCC1, IRF6, MAP2K1, RARA, IFI27, SERPINH1, HBA2, MMP14, CGB5, TCP1, DPP4, MTX1, UQCRC1, GPD1, AGTRAP, MT-ND5, PLIN2, APRT, PRKAG3, IRF7, G3BP1, TUBA1C, TRIM36, SLC10A2, NDUFB3, LDB2, SOX3, ABCG5, ENO2, PAX6, ACOX1, XRCC2, MAPK13, TBXT, FKBP1A, SHBG, ABCB1, OSBP, CCR5, TGFB3, SPTBN1, NOTCH2, AQP9, RPS3, ALDH5A1, SYK, FUT4, TULP3, FGB, RECK, AHR, DDX46, PLD1, NLGN2, KRT13, ZNF410, STAT3, DMTN, HBE1, PIK3CB, RNF216, MIB1, ZNF385B, YBX3, KITLG, SRC, PCK1, EGFR, SULT1A1, HBA1, H6PD, AGAP2, ENOSF1, IL6, COQ3, DHX15, JAK3, SLC17A5, CAV1, ADAM10, CYP26B1, THRSP, CCRL2, CYC1, FMR1, CCL27, RUVBL2, CDH5, MOGAT3, TPO, RAF1, RPN1, SRSF4, CD14, FCER1A, SMAD7, PIM1, AP2A2, IRF3, NUDT21, PHKA2, HS3ST2, TTF2, RPS18, ABCG4, ENPP2, AR, CIDEC, MUC5AC, NDUFB10, CXCL8, ACSL3, COX10, RHAG, NAALAD2, RTN4, MAP2K4, ENTREP2, NDUFS6, UGT1A10, KIT, ERBB3, RNMT, NR1H3, ACADM, ADH1B, UMPS, FHIT, EGLN1, WNT4, KDM4B, KNG1, NR4A2, ARRDC3, TOP6BL, MCM5, ALOX5, ATP2A2, GRIA1, SMIM3, AMH, TRAF1, SLC5A1, SMYD2, DACT1, TXNL1, CPM, KNL1, DPEP1, GAMT, RPL10A, ALX1, ELP1, IL34, TAS2R39, KIF23, SEC24B, DPYD, IFNA1, LRP2, DNAJC11, IL1RN, SLC10A1, SLC27A4, CCNA1, MESP2, MGMT, SLC25A12, HADHA, BACE1, IVL, YY1, ENG, MYO1C, CTSB, TTPA, MSX1, GAPDH, EDA, DKK1, CASS4, PCSK9, PCBP2, LIG3, RARS1, SIRT4, USP4, TYR, PLAUR, H4C8, CSNK2A1, LDLR, SEPTIN9, ACP6, RHD, ANXA5, DIO2, MAP3K8, PAX3, WNT3A, COMT, FGF2, CLTC, MVK, UQCR10, TMEM97, CDK8, DVL1, MYL12B, PCDHB14, NR1H4, IL6R, SULT2B1, GLT8D2, SOCS2, KCNN4, GREM1, NRXN2, PRKDC, MST1R, PARK7, BCL2L15, CYGB, SLC25A13, UBQLN4, FNDC5, ITCH, HLA-DQB1, MAS1, FTH1, CA1, MSLN, COG2, XPO5, ABCD4, SERPINB1, HTRA3, CRTC1, CDH1, AGT, SEC16A, NR5A2, MNX1, CKMT2, ATF6, ALDH9A1, SLC7A7, SRRM2, CREBBP, CSN2, FGF5, PDK1, UQCRC2, UGT1A7, RET, IFNA2, CYP2C9, ALX4, HLA-G, GSK3A, UGT2B4, PARP1, MMACHC, RASIP1, OGG1, IQGAP3, ZNF267, C1QTNF3, HOXB7, RUNX2, IL10RA, FOXN1, HMGA1, NRF1, C1QTNF9, INHA, MYO18A, RPS4X, RHOA, ARID5B, RPL24, IL3, GABRA1, NDUFB9, FGF8, SLC22A6, NCKAP1L, HIF3A, ALK, PNPLA2, WNT11, PDP1, THBD, H2BC11, TGFBR1, CDIN1, EPHA1, DGUOK, NCF4, NDUFA10, PRMT1, SIRT1, ELANE, LECT2, HLA-DRB1, IGFBP1, COIL, COQ8A, LIPE, ASS1, SCAP, CDK5, MRRF, BMPR2, FABP2, PTK2B, EDC4, UBE2D2, AQP3, CRISPLD2, CDH11, HSD11B1, FOXP2, MBD1, NF1, NBPF3, NDUFB4, KCNG1, NKX2-8, TCN2, CCT2, MAP3K5, FUT2, RAD51, GSX1, PTPA, CACNA1A, PEPD, LMNB1, DTYMK, MGME1, PLAT, TFRC, CD70, GAS2L3, FABP1, CAMK2G, SNRPD2, PVALB, MLST8, UQCRQ, EPHX2, PLCG2, UBE2N, CLCN6, WNT7A, ADAMTS4, ARHGAP35, ABCC4, MOGAT1, BCHE, APP, SSBP1, RPS2, LCP2, NRXN3, EDN1, IKBKB, SCP2, MAPT, PAX7, GM2A, NLGN1, ITGB3, H4C2, IL17A, HNRNPU, RPL7A, PDGFB, CACNA1B, GET1, BLOC1S6, DCTN4, COL1A1, HDAC8, FDXR, PARVB, CARD6, SCRIB, HDC, EBNA1BP2, ENPP6, ILF2, WWTR1, APOF, ELAVL1, SRI, ZIC1, PALLD, GRIN2B, MMP12, H1-1, TNNC1, SLC19A1, TXNRD1, CCL11, TMPRSS6, CDKN2B, NDUFB2, SLC27A2, ABCB11, GSTA3, PSMC2, SUCLG1, HSD17B13, ADRB3, A2M, C5AR1, C5, CHST2, TGM1, LEO1, ACTC1, NME2, NCAM1, UROD, GCN1, ANKRD6, ACSL1, UGCG, PPARG, STEAP3, SEC14L2, SHC1, CYP1A1, ENDOG, MMP2, RB1CC1, LPIN1, COXFA4L2, HRG, LTBP3, TFPT, HUWE1, PTX3, SLC22A8, CPT1A, HLCS, CILP2, GPLD1, CHIT1, ATXN2L, GMPS, RPS6KA3, DNMT1, PCBP1, NDUFA8, SPTA1, CYP27A1, INTS2, GRM1, GARS1, IFNL3, IL18BP, FBP1, MTR, PAPPA, TIMP3, WRN, UGT1A6, AHCY, NDUFV1, PTGER2, RNASE1, SLC12A2, F10, RPS8, ECHS1, SOX18, CYLC1, SCN1A, HNRNPC, SHANK1, PTEN, SULT2A1, ALOX15, HNRNPL, HSPA1L, MSMO1, OPA3, PUS1, MORN1, ADAMTS1, HHIPL1, FARSA, TXNRD2, INHBA, SLCO1B3, PIK3R3, ST20-MTHFS, KHK, CHUK, NDUFA6, SLC19A3, CRP, LEPR, CEBPA, SHH, CCL2, AGTR1, NRXN1, GRK2, BGLAP, DACT2, CHM, TET2, CASP9, GRHL3, IGF1, TOR3A, SFRP5, FABP4, RIPK3, PSEN1, HDAC3, UROC1, TNNI3, KRT18, CITED2, LPL, CCDC69, AP2A1, CYP1B1, MAPK9, LOXL2, ALOX15B, PYGM, SLC2A4, PRKCQ, UHRF1, POLG, CFL1, WNT7B, ADIPOQ, EXO1, SLC7A8, GFER, DUSP19, EPX, PRKCE, ALX3, CAD, CFD, FECH, CPS1, AIP, WNT5A, GDF15, MT-ND4, VSTM5, CGB7, MSR1, MCM3, MATR3, CCND1, AHNAK, MAP3K7, ITLN1, PPP1R10, FOS, IL4, TCF7L2, GABRB1, COPA, GLI3, GSN, CNR1, ENHO, COX6B2, CAPN1, RASA2, ACACA, ILF3, ETFDH, PRIMPOL, TM7SF2, RGS4, RBM14, FTCD, USP7, CFH, KLF1, IMPDH2, MAP2K6, SMAD4, LBP, CNTNAP2, SRSF1, HS2ST1, RPL3, NDUFB8, ADPRH, FGFR4, GANAB, IKBKE, SELENOH, HS3ST3A1, SLC25A4, TRIB1, GABPA, ADH1A, NAT2, PAQR7, SP1, CYP1A2, FFAR4, SLC36A3, NSMCE1, RPL8, HNRNPUL1, STAT6, ACE2, RPS17, CCND2, FLT4, ASL, GPNMB, LRPAP1, ERLIN1, SERPINB3, RGS10, TMPRSS4, APPL2, JUP, DAXX, UQCRFS1, TMBIM6, YWHAQ, CDC42, ABCG1, ACE, ATAD3A, SCN5A, USF1, GSC, CETP, AMT, CRY1, EIF4E, OSGEP, KRAS, COX6A2, GPC4, RXRA, CWF19L1, NDUFA9, EPB41, SEC23B, FAM174A, XRCC3, LBR, COX5B, ESR2, FASLG, HBG2, TMC4, PNPLA3, ATP2A3, CST3, RPL6, CDC25B, BIRC5, KMT2A, IL18, H4C13, LCN2, ACAN, TRPM7, SLC12A4, PCYT1A, ELK1, RHOB, ACHE, PRG2, BRCA2, AMPD1, PRMT7, MT-CO1, GGT1, NEU1, F2RL2, NQO1, CHEK2, ADCYAP1R1, GAL, CALD1, CD44, CD320, DGAT1, DNMT3L, BMP8B, NDUFB6, PAX9, SYTL3, IL10, IRF1, HSPA8, OXA1L, INSR, ITGA5, EIF6, ALOX12, BRAP, AOX1, CSN3, RPL4, EFTUD2, DDR1, CS, PRKCA, TPM3, HTR2A, MBNL1, LLGL1, DHODH, MPO, CCN1, MME, COL13A1, CCL21, DCTN2, MTHFR, ACACB, HSPG2, CYFIP2, GFPT1, GHRL, DUSP26, CASP8, RPL34, YIPF1, PAK4, TMEM150C, TAGLN2, FAAH, FGA, CELSR3, CRAT, PRKCD, EEF1A1, OLR1, UBE2D3, SIGMAR1, CTLA4, GPC3, CYP11B1, MT2A, MYD88, CELSR1, CYP17A1, CAT, AKR7A2, TPM2, CCT8, ABCA1, FGL1, EPO, TLR2, TAGLN, SREBF2, CEL, FDFT1, SELE, RPL9, KDM1A, PTK7, UGT1A4, PDGFA, MLXIP, FXN, MT-CYB, CD82, HSPB1, CSNK2B, TYMP, NRG4, DRD3, CNR2, ENPP1, NDUFAB1, MT-ATP6, CSF3, FSIP1, GYPA, F5, DNMT3A, S100A9, CCNC, SPHK1, HKDC1, FUT7, NDUFS5, IGF2BP1, CTPS1, PM20D2, IL13, PPIB, PRMT3, AKT2, FYN, NMT1, STAT1, CACNA2D1, IL21, TF, HDAC9, CDK1, PDLIM1, CASP2, CYP4A11, FCGR1A, SLC16A1, UPRT, CPA1, LDLRAP1, IFNG, FTL, APOB, ERLIN2, RPL27, STOM, TGFBR2, DBH, ENTPD1, TMPO, DROSHA, CRACR2A, CASP14, GYPC, DNASE1, GLUD1, CHDH, ADAMTS9, DDAH1, MT-ATP8, TNFAIP3, DES, HRH2, PDF, PRKAG2, FAS, EIF3E, ABCD1, F8, DLGAP3, CES2, CSNK2A2, AGER, FPGS, KIF7, SLC25A37, SRSF6, TDRD3, CYP27B1, TNFSF11, TFEB, CASP10, PRKAA2, CD7, FOXA2, TMOD3, ZP4, RUNX3, TNFSF12, HSPA5, ISL1, HES5, B2M, ETV6, NR1I2, NCOR2, MTFMT, ASNS, RPSA, CD151, PSEN2, ANK1, SP7, MB, EIF2AK3, TSHB, ACP5, DIAPH3, GRHL2, MAPK8, OGT, A4GALT, ADGRE3, NPC1L1, SPP1, CHRM1, DAPK1, MFN2, LCP1, SOX6, JAK1, NDUFA5, MTHFS, UGDH, SLC6A3, SCO2, TWNK, MYO1D, IMMT, VIM, MSN, PLCG1, HNF4A, CTNNB1, PTPN3, MT-CO2, MITF, VANGL2, DOK1, ICMT, EP300, TPM1, KEAP1, CKAP4, PPARD, PIK3R2, PITX2, ERFE, SMARCA4, HTT, CBS, NOX4, CES1, HNRNPM, NRP2, C3, PLPPR4, JMJD1C, PGAM5, NPPA, AFP, COX7B, PCMT1, CISD2, PUF60, AGTR2, DEUP1, ACO1, BMP2, MACROD2, DCXR, ADORA1, PLCB4, CLU, PTGS1, INS, TNFRSF1A, XPO4, ESRRA, BCL11A, ASIC2, SCD, POLR2D, MAN1B1, SHROOM3, SMAD2, WIF1, ERN1, NR0B2, GPT, CYP11A1, FXR2, SQSTM1, GRP, TJP1, PTPRU, XBP1, MMP28, RAC1, KRT8, CASP3, MECP2, SLC39A14, PRKAG1, CAP1, CDKN2A, APOA4, ACP2, NDUFA3, NDUFS8, SLC25A1, STK11, ABCC11, NDUFV3, HNRNPF, SOAT1, PTH, ANK2, HJV, IGF2, KLK3, POLG2, KIR2DS4, PKLR, NDUFV2, YBX1, SEL1L3, MBOAT7, CD47, TBX20, PRTN3, CYP51A1, DDX1, ALPP, COX5A, SOX9, ANGPTL3, PDX1, FXR1, RPE, BCL2L2, LRRFIP2, ANGPT1, CELSR2, CCT4, GRIA2, CYP4F3, ESM1, NCF2, TFAM, SLC36A1, COQ2, SLC25A22, MYH10, COX7B2, RPLP0, GCKR, ITPR2, STAR, GNAS, CCL7, TLR1, SLC30A1, GRK1, EYA1, FLVCR1, BRCA1, MGLL, GPX1, NRIP1, DARS1, RETN, KLK2, NUCKS1, FASN, DDIT3, UGT8, ANXA2, TP53BP2, ATP7A, PTK2, SF3B1, GART, ATP8B1, AIFM1, LYVE1, CYFIP1, SLC3A2, CTRL, STEAP4, FZD6, DCDC2C, MS4A2, TK2, JUN, FHL1, FAM3B, SREBF1, DCLK1, RPS11, XDH, IP6K2, UQCRB, SAMM50, CHKA, MBD4, ARL6IP5, MR1, ADD1, TRIM26, MAP3K11, CCT3, OR52A1, PKM, TRAF2, SLCO1B1, MARCKS, ADM, SLCO6A1, HBP1, H2BC18, HSPA4, NDUFA7, NUDT7, MTOR, TERT, INSIG2, NDUFC2, RUVBL1, GJA1, NCAN, ACP1, SARDH, ATIC, FGF21, SETD2, GYPB, FZD3, GUSB, SERPINC1, PEG3, EXOSC10, FOLR1, MMP9, MAT2A, LGALS3, TMBIM1, EIF3L, PIK3CD, AZGP1, MMP8, GSTT1, PIK3C2A, H4C5, HIC1, FOXP3, CD4, GNMT, CD59, AMACR, MT-ND6, GP5, B4GALT6, NPY, PIK3CG, TSPAN7, PNLIP, SDHAF1, AOC3, PSMD2, SUGP1, SAT1, SLC27A5, ABCB6, SLC25A38, NOTCH1, PTGS2, FLT1, PLD2, HBG1, DDAH2, OR51M1, SNRNP200, CTTNBP2, SLC13A2, MARCKSL1, MAP1B, AKR1D1, RPN2, TM6SF1, CFLAR, LOC102723407, DLC1, BCO1, CLCN2, SPTB, AVP, IL12B, BMPR1A, PRKAB1, PRICKLE2, ITGB4, BCAT1, CPN1, PECAM1, CDK6, NAT1, HFE, SKP2, CTH, DCC, ESR1, DPM1, PPP1R15A, DNMT3B, HS3ST3B1, ERCC2, IRAK1, RPL10, RTCB, IHH, PC, AMN, NDUFA13, LYN, THBS1, SMAD1, EIF3F, SYP, EHBP1L1, UCP2, NME1, COX4I1, TFAP2B, CTCFL, MLH1, GATA1, AHSG, PRKAA1, HIF1A, CRHR1, HNRNPK, TXN, ADH5, MSBP1, NPPB, BIRC3, MAPK12, COX6B1, KCNH2, GC, MCM7, CLYBL, GH1, ADRB2, SNCG, GSK3B, CD19, TRMU, RPL5, TPM4, CYCS, DHCR24, POR, CYP7A1, ARC, UQCRH, CDH2, RAD9B, PABPC1, ZIC5, TMSB4X, PLEKHO2, SLC4A1, LUM, LAMP3, CD163, COLGALT1, H2AX, TNFRSF1B, HSD17B4, ALDH1A2, EIF2AK1, ICAM1, PROS1, GFAP, GSR, WNT1, PACSIN2, CLGN, RPS6KA5, GPBAR1, CCAR2, PHF2, NLRP2, SMOC2, TGFB2, ACP3, PAOX, QDPR, PGD, COX6C, FAM3A, NLGN4X, AVEN, PLEK, NOG, SERPINA1, ID2, LSS, RPS9, IDH2, IL2, CRABP1, PHLPP2, MSMB, MAB21L1, MAOA, JRKL, RPLP2, VTN, PTGER1, THPO, MTTP, NR1H2, DUT, SMIM35, PERM1, MMP1, NAP1L2, SHMT2, RFC1, CCL5, GCG, HAMP, C1orf167, SFRP4, NFE2L2, EPOR, BDNF, DYRK1A, CLEC4A, TNFSF10, DRD4, AQP1, FARP1, EGR1, PTBP1, SPTAN1, PPBP, GLI2, LRPPRC, CHML, FUZ, GOT2, TFF1, IFIH1, H1-4, PDK4, CALCA, CSN1S1, PCNA, LCT, SLC46A1, VDR, IL22, ONECUT2, BBC3, ATP7B, APOA5, XIAP, GLDC, SOAT2, FST, PAX1, DNAJB11, SOD1, IRGM, HBQ1, FZD9, ELN, NQO2, FGFR1, ELK3, IL1A, HNRNPH1, SPG7, SCARB1, CTSD, CYBA, CDC25C, SIRT5, VAV1, YIPF6, ZNF300, SF3B3, PREP, GHSR, PPAT, LOC102724197, CDKN1B, ALKBH5, MSX2, ABCC2, PAX5, SCN9A, APOD, CDKN1C, BMP6, UMOD, SGCB, HP, HS3ST1, GAS1, EFNA1, BLZF1, VCP, DLG4, EDNRA, TYMS, EIF2S1, EPRS1, ITGB1, TLCD4-RWDD3, CXCL9, SLC19A2, S100B, ALDH1L1, COPS5, SORD, USP18, MRC2, TLR6, ATF2, MT-ND2, RASA1, SLC25A48, GLP1R, GSTP1, GADD45A, SACM1L, MAP3K4, MTHFD1L, NDUFB5, ITGA2, AKR1A1, TUBB, SERPINF1, MYO1B, MMP7, NFKBIA, TKT, PARD3, FAF2, H2AC18, XRCC5, DHRS11, APTX, ITPK1, HBB, LIPA, SLC40A1, GRM5, CCL20, QARS1, SOD2, PNP, DCK, PAK1, TGFA, RPS15, NDUFS3, GLCE, CXCR4, SLC11A1, NDUFC2-KCTD14, KDR, HEPH, CP, SLC38A8, SLC39A4, HPRT1, PLAGL2, GGH, GRIN1, PDGFRB, ABCC1, DHX9, HMGB1, PRODH, TH, MBP, CYP2C19, CBL, APOH, HRAS, MSH2, MLX, NOS3, H4C12, TEX36, RGN, PLA2G2A, PRSS38, CYP2E1, HS3ST4, KIAA2013, SLC36A4, HBZ, CDC25A, PRMT2, CYP2B6, LCAT, FRA10AC1, IRS1, ARNT, ACADL, MAP3K1, DYNC2LI1, LIMK1, PTPRD, MYT1L, F2R, RRM2B, ERBB2, FN1, TMEM185A, CYBRD1, MYL6B, APOC2, ASCL1, PLIN1, UGT1A1, CCK, ENOX2, EIF4A1, JUNB, ZIC3, H4C15, STING1, COX6A1, SOCS3, MTHFD2, APLN, LYPLAL1, ERCC6, SQLE, ATF1, SERPINA12, PRDX5, GDF9, SCN2A, AKR1B1, DHFR2, SUB1, EEF2, LCN1, RARB, BRF2, HMGCL, SDHB, CHI3L1, HSPD1, NMNAT2, FOSB, MTHFD2L, CPOX, TM6SF2, PDE3B, IREB2, HYOU1, CYP2C18, GAST, VANGL1, TCN1, C1QTNF1, G6PC1, CDKN1A, BHMT2, NLGN3, ZAP70, PBX1, ELF3, RPS13, COL3A1, IL11, IL1RAPL2, JAZF1, RRBP1, FGF19, HLA-DQA1, SELP, ZFPM1, NLRC4, SLC25A32, TFAP2A, SMN2, PKNOX1, RPL23A, ATF3, LRP1, H4C1, SMAD3, MOGAT2, CD79A, TARDBP, HOMER1, SDHA, CASP1, HNRNPA2B1, CARD10, SIRT6, FOXO1, NR4A1, H4C14, SHANK2, EPHX1, NUCLEOLIN, PRL, SRD5A1, PML, ARRB2, HNRNPA3, VEGFA, PDXP, BMP4, APBB1, SLCO2B1, TAT, OTC, LDB1, EIF4A3, NPC2, FTO, CYP2C8, TRPC4AP, CREB1, SRSF7, BCL2L1, IDO1, CACNA1H, ALMS1, CCL19, UCP1, CASP7, DSP, GCLC, JAK2, CRISPLD1, HBS1L, VEZF1, ALB, CUBN, NDUFA1, TP73, DVL3, RPL17-C18orf32, PRPF8, POU2F1, ADIPOR2, G6PD, CRY2, SERPINE1, MT-CO3, HBD, SNAP47, NDUFA12, CXCR3, CFTR, TMPPE, ARSH, TLR3, FOXO3, PTPN5, FETUB, NGF, FADS2, CYP19A1, TUBA4B, ESRRB, SLC5A6, ATF4, NNMT, GMDS, KIF21A, RPS3A, HS6ST1, COX7A1, DGCR8, SHMT1, PIN1, IDH1, NFKB1, SNAI2, AFF2, SLC9A9, CLOCK, NEUROD6, HNMT, ZNF521, CCNB1, FTCDNL1, VWF, NTS, PRKAB2, MBD2, CD40LG, SLC46A3, DGAT2, H4C9, BAK1, HSPA1A, CRABP2, CASP6, GLO1, RPS27A, CDK4, EZH2, CCT5, MAT2B, HS3ST6, OSTF1, GABBR1, PEG10, EIF2AK4, NAMPT, E2F1, MCL1, EDAR, ERVW-1, WNT9A, DVL2, NECTIN2, CXCL16, SRF, GSTK1, MERTK, TOP2A, UGT1A9, CYP4F2, RHOD, F3, YWHAE, PDGFRA, TNFRSF12A, KDM8, MTAP, MYH9, EPB42, MMUT, CTCF, GSDMD, AFG3L2, WNT2B, SLC30A9, PTP4A2, TFPI2, SLC46A2, SLC11A2, DYNLRB1, ACAD9, PGR, RRM1, AATF, ATP5F1B, NDUFS2, HNRNPA1, AHCYL1, IFNL4, SLC25A10, ALDH2, ETS1, SNCAIP, LPA, MT-ND1, MT-ND3, ARPC4, PLTP, BHMT, ANXA7, PRDX2, DRD2, SIX3, SFRP1, STAT2, MYB, FOLH1, RTRAF, EHMT2, DICER1, SLC13A3, PPARA, NDUFS1, NDUFA11, GSTM1, SLC1A3, PSPH, IAPP, BRAF, CCR2, TET1, MYH14, UGT2B7, ITIH4, H4C11, IRAK4, BAD, CXCL6, ATP12A, CYP2A6, PPP1CA, RPS15A, IL17RA, CECR2, COX7A2L, HRH4, F7, TSPO, SENP3, TGFB1, TFR2, SLPI, SOST, HECTD4, PTCH1, OR51V1, PRICKLE1, ARPC1B, ACTR2, LITAF, CXCL10, SERPINA3, NPRL3, NDUFA2, SUFU, ANGPTL8, TP63, TNFRSF11A, SLC39A1, ALDH1L2, APC, MTRR, MMP13, MRC1, DAAM1, POLB, HMOX1, AP2B1, SLC2A3, POSTN, ADH1C, PSMD9, L1CAM, VIL1, TRAF6, DDX17, MAGI2, UBE3C, MAOB, MDM2, KLF6, PRKACA, HSP90AB1, UQCRHL, PHOX2A, MARS1, LTF, SRD5A2, PRDM2, GPAM, CXCL1, MAPK1, BCL2, MAG, UQCR11, EIF4A2, P4HB, MYC, PTPN1, FABP12, ADCY10, GNRH1, TMPRSS13, TNFRSF10B, LIF, FOLR3, ESRRG, SLC25A47, FIGN, AOC1, HES1, IL2RA, COX8C, HMCES, ATRX, SLC37A1, ALPL, GPT2, HSD17B11, CGAS, RASSF1, IL1B, BIRC2, COX4I2, CYP26A1, UGT1A8, SLC2A8, PLA2G4A, SPARC, TPMT, HRH1, MAPK10, SLC25A11, CMKLR1, HMGCR, H4C4, AKT3, LGALS3BP, NCF1, IPMK, EIF4G1, HTN3, MPV17, IKBKG, CYP2R1, ACAT1, SLC2A1, SLC12A9, ADAMTS5, UBE3A, NTN1, HSPH1, CDH13, RDX, SPINK1, TUBA4A, IGFBP5, LIPC, NDUFS7, MLLT3, CAND1, UBE2S, RPL13, GHR, AGK, FADS1, IL6ST, TRPV3, GOT1, DARS2, XRCC1, ID1, HS3ST5, MARCO, CSF2, DDX5, NPC1, UNG, ATP4A, LRRK2, PGLYRP1, UGT3A1, ATM, GCLM, RPS6KA1, NPTX2, SOD3, MMADHC, DDX60L, DNAJA1, MYBBP1A, SLC31A1, VCAM1, TGS1, PIK3CA, ADD2, NUCB2, PPP1R12A, STARD4
Column: mmc5.txt--elements

Genes (31): NFKB1, APOE, MAOA, AKT1, TNF, RELA, RXRA, COL1A1, PTGS2, CASP3, APP, CTSD, CASP9, CD14, ADH1C, IL1B, IL10, ADRB1, IL6, PTPN11, ICAM1, ADH1B, CTSB, CAT, FASN, BAX, SLC6A4, IFNG, ADRB2, ESR1, LBP
Column: mmc6.xlsx-Sheet1-From

Paper: PMC11305236
